Paper: PMC5722201 (part 11 of 14)
Source: Rummagene, which extracts columns of genes from supplementary tables. Genes are given as human symbols even where the study used another organism, and not in the table's order.

Column: NIHMS74480-supplement-Supplementary_Dataset_2.xlsx-S1_Gene_signatures_List-Unnamed_475; NIHMS74480-supplement-Supplementary_Dataset_3.xlsx-S1_Gene_sets_full_List-Unnamed_475
Caption: lines and their corresponding parental tissues against 159 published cancer gene-sets (Fig. 3d and **Supplementary Datasets 2**)
Genes (7): CBX2, GNAQ, NNMT, SGO2, SRSF1, TBC1D3G, UFC1

Column: NIHMS74480-supplement-Supplementary_Dataset_2.xlsx-S1_Gene_signatures_List-Unnamed_476; NIHMS74480-supplement-Supplementary_Dataset_3.xlsx-S1_Gene_sets_full_List-Unnamed_476
Caption: lines and their corresponding parental tissues against 159 published cancer gene-sets (Fig. 3d and **Supplementary Datasets 2**)
Genes (8): CANT1, E2F3, FOCAD, GHDC, KLF6, SHMT2, VIPR2, ZFP36L2

Column: NIHMS74480-supplement-Supplementary_Dataset_2.xlsx-S1_Gene_signatures_List-Unnamed_477; NIHMS74480-supplement-Supplementary_Dataset_3.xlsx-S1_Gene_sets_full_List-Unnamed_477
Caption: lines and their corresponding parental tissues against 159 published cancer gene-sets (Fig. 3d and **Supplementary Datasets 2**)
Genes (8): BTG2, CFHR2, CRTAP, DCAF8, FBXW11, HDLBP, INTS10, TARS2

Column: NIHMS74480-supplement-Supplementary_Dataset_2.xlsx-S1_Gene_signatures_List-Unnamed_478; NIHMS74480-supplement-Supplementary_Dataset_3.xlsx-S1_Gene_sets_full_List-Unnamed_478
Caption: lines and their corresponding parental tissues against 159 published cancer gene-sets (Fig. 3d and **Supplementary Datasets 2**)
Genes (8): GTF3C3, NBPF1, PEX39, PTMS, PURA, PYGB, RPS13, SNX5

Column: NIHMS74480-supplement-Supplementary_Dataset_2.xlsx-S1_Gene_signatures_List-Unnamed_479; NIHMS74480-supplement-Supplementary_Dataset_3.xlsx-S1_Gene_sets_full_List-Unnamed_479
Caption: lines and their corresponding parental tissues against 159 published cancer gene-sets (Fig. 3d and **Supplementary Datasets 2**)
Genes (7): ENSA, H1-7, IFNG, LIG3, SELENBP1, TRMT61A, ZNF7

Column: NIHMS74480-supplement-Supplementary_Dataset_2.xlsx-S1_Gene_signatures_List-Unnamed_480; NIHMS74480-supplement-Supplementary_Dataset_3.xlsx-S1_Gene_sets_full_List-Unnamed_480
Caption: lines and their corresponding parental tissues against 159 published cancer gene-sets (Fig. 3d and **Supplementary Datasets 2**)
Genes (8): ANGPT1, BAG3, CLVS1, KRT19, LAMTOR1, LIMCH1, PSMB10, ZMYM4

Column: NIHMS74480-supplement-Supplementary_Dataset_2.xlsx-S1_Gene_signatures_List-Unnamed_481; NIHMS74480-supplement-Supplementary_Dataset_3.xlsx-S1_Gene_sets_full_List-Unnamed_481
Caption: lines and their corresponding parental tissues against 159 published cancer gene-sets (Fig. 3d and **Supplementary Datasets 2**)
Genes (8): ANKRD30A, HNRNPA3, LRRC42, PPL, PRPF18, TCF4, VTA1, ZNF106

Column: NIHMS74480-supplement-Supplementary_Dataset_2.xlsx-S1_Gene_signatures_List-Unnamed_482; NIHMS74480-supplement-Supplementary_Dataset_3.xlsx-S1_Gene_sets_full_List-Unnamed_482
Caption: lines and their corresponding parental tissues against 159 published cancer gene-sets (Fig. 3d and **Supplementary Datasets 2**)
Genes (8): CCNB1, CD9, H2BC12L, KYNU, RTN2, SCD, SCRG1, ZNF143

Column: NIHMS74480-supplement-Supplementary_Dataset_2.xlsx-S1_Gene_signatures_List-Unnamed_483; NIHMS74480-supplement-Supplementary_Dataset_3.xlsx-S1_Gene_sets_full_List-Unnamed_483
Caption: lines and their corresponding parental tissues against 159 published cancer gene-sets (Fig. 3d and **Supplementary Datasets 2**)
Genes (8): ABCF1, GLDC, PEX11A, PPP1R15A, PTPRG, RND1, SYNPO2L, UQCRB

Column: NIHMS74480-supplement-Supplementary_Dataset_2.xlsx-S1_Gene_signatures_List-Unnamed_484; NIHMS74480-supplement-Supplementary_Dataset_3.xlsx-S1_Gene_sets_full_List-Unnamed_484
Caption: lines and their corresponding parental tissues against 159 published cancer gene-sets (Fig. 3d and **Supplementary Datasets 2**)
Genes (8): AACS, CLNK, KHDC4, NUP93, PCYT1A, STK10, TENT5A, UBE4B

Column: NIHMS74480-supplement-Supplementary_Dataset_2.xlsx-S1_Gene_signatures_List-Unnamed_485; NIHMS74480-supplement-Supplementary_Dataset_3.xlsx-S1_Gene_sets_full_List-Unnamed_485
Caption: lines and their corresponding parental tissues against 159 published cancer gene-sets (Fig. 3d and **Supplementary Datasets 2**)
Genes (7): ARAP3, C1orf162, MPV17L, RPL11, TCEAL9, UBXN4, XRCC1

Column: NIHMS74480-supplement-Supplementary_Dataset_2.xlsx-S1_Gene_signatures_List-Unnamed_486; NIHMS74480-supplement-Supplementary_Dataset_3.xlsx-S1_Gene_sets_full_List-Unnamed_486
Caption: lines and their corresponding parental tissues against 159 published cancer gene-sets (Fig. 3d and **Supplementary Datasets 2**)
Genes (8): GRAMD2B, ITCH, KHDC4, KPNB1, PATJ, PUF60, UBE2D1, UBE2Q1

Column: NIHMS74480-supplement-Supplementary_Dataset_2.xlsx-S1_Gene_signatures_List-Unnamed_487; NIHMS74480-supplement-Supplementary_Dataset_3.xlsx-S1_Gene_sets_full_List-Unnamed_487
Caption: lines and their corresponding parental tissues against 159 published cancer gene-sets (Fig. 3d and **Supplementary Datasets 2**)
Genes (8): ARID4B, LPAR3, PAF1, PMP22, RMI2, S1PR1, SCYL1, ZWILCH

Column: NIHMS74480-supplement-Supplementary_Dataset_2.xlsx-S1_Gene_signatures_List-Unnamed_488; NIHMS74480-supplement-Supplementary_Dataset_3.xlsx-S1_Gene_sets_full_List-Unnamed_488
Caption: lines and their corresponding parental tissues against 159 published cancer gene-sets (Fig. 3d and **Supplementary Datasets 2**)
Genes (8): DPH5, EFHD2, IGFBP4, IL1B, SLC17A4, SMARCA2, TIMELESS, TTYH3

Column: NIHMS74480-supplement-Supplementary_Dataset_2.xlsx-S1_Gene_signatures_List-Unnamed_489; NIHMS74480-supplement-Supplementary_Dataset_3.xlsx-S1_Gene_sets_full_List-Unnamed_489
Caption: lines and their corresponding parental tissues against 159 published cancer gene-sets (Fig. 3d and **Supplementary Datasets 2**)
Genes (8): DYNLL2, GSKIP, IMPDH2, KIN, LSM14B, PTGES2, RADIL, TRAPPC4

Column: NIHMS74480-supplement-Supplementary_Dataset_2.xlsx-S1_Gene_signatures_List-Unnamed_490; NIHMS74480-supplement-Supplementary_Dataset_3.xlsx-S1_Gene_sets_full_List-Unnamed_490
Caption: lines and their corresponding parental tissues against 159 published cancer gene-sets (Fig. 3d and **Supplementary Datasets 2**)
Genes (8): DBF4, EFNA5, FILIP1, NAGA, RRP12, RUMY2, SLC13A5, SYNPO

Column: NIHMS74480-supplement-Supplementary_Dataset_2.xlsx-S1_Gene_signatures_List-Unnamed_491; NIHMS74480-supplement-Supplementary_Dataset_3.xlsx-S1_Gene_sets_full_List-Unnamed_491
Caption: lines and their corresponding parental tissues against 159 published cancer gene-sets (Fig. 3d and **Supplementary Datasets 2**)
Genes (7): APOA1, CCL3, CD164, CDK2AP2, CLIP3, PIEZO2, TRIM27

Column: NIHMS74480-supplement-Supplementary_Dataset_2.xlsx-S1_Gene_signatures_List-Unnamed_492; NIHMS74480-supplement-Supplementary_Dataset_3.xlsx-S1_Gene_sets_full_List-Unnamed_492
Caption: lines and their corresponding parental tissues against 159 published cancer gene-sets (Fig. 3d and **Supplementary Datasets 2**)
Genes (8): CUL2, HTR2C, MAP7, PKNOX1, PSMA6, PTPRN2, SLC38A6, UPK3A

Column: NIHMS74480-supplement-Supplementary_Dataset_2.xlsx-S1_Gene_signatures_List-Unnamed_493; NIHMS74480-supplement-Supplementary_Dataset_3.xlsx-S1_Gene_sets_full_List-Unnamed_493
Caption: lines and their corresponding parental tissues against 159 published cancer gene-sets (Fig. 3d and **Supplementary Datasets 2**)
Genes (7): IGDCC3, MECP2, NADK2, NCOA2, PAPSS1, S100A13, XPNPEP2

Column: NIHMS74480-supplement-Supplementary_Dataset_2.xlsx-S1_Gene_signatures_List-Unnamed_494; NIHMS74480-supplement-Supplementary_Dataset_3.xlsx-S1_Gene_sets_full_List-Unnamed_494
Caption: lines and their corresponding parental tissues against 159 published cancer gene-sets (Fig. 3d and **Supplementary Datasets 2**)
Genes (8): ACAA1, ACKR3, DPP6, MRPS27, NDRG2, PPP6R1, TAP1, TBC1D14

Column: NIHMS74480-supplement-Supplementary_Dataset_2.xlsx-S1_Gene_signatures_List-Unnamed_495; NIHMS74480-supplement-Supplementary_Dataset_3.xlsx-S1_Gene_sets_full_List-Unnamed_495
Caption: lines and their corresponding parental tissues against 159 published cancer gene-sets (Fig. 3d and **Supplementary Datasets 2**)
Genes (8): EIF2S2, MCFD2, NUGGC, SASH1, SIRPA, SLC26A6, UBE2M, WNT5A

Column: NIHMS74480-supplement-Supplementary_Dataset_2.xlsx-S1_Gene_signatures_List-Unnamed_496; NIHMS74480-supplement-Supplementary_Dataset_3.xlsx-S1_Gene_sets_full_List-Unnamed_496
Caption: lines and their corresponding parental tissues against 159 published cancer gene-sets (Fig. 3d and **Supplementary Datasets 2**)
Genes (8): CCT4, CMTM8, HLA-C, POLR3E, SCD, SND1, TUBG1, UFD1

Column: NIHMS74480-supplement-Supplementary_Dataset_2.xlsx-S1_Gene_signatures_List-Unnamed_497; NIHMS74480-supplement-Supplementary_Dataset_3.xlsx-S1_Gene_sets_full_List-Unnamed_497
Caption: lines and their corresponding parental tissues against 159 published cancer gene-sets (Fig. 3d and **Supplementary Datasets 2**)
Genes (7): ABHD5, CBFA2T3, LRRC1, PAM16, QKI, SF3B4, SIMC1

Column: NIHMS74480-supplement-Supplementary_Dataset_2.xlsx-S1_Gene_signatures_List-Unnamed_498; NIHMS74480-supplement-Supplementary_Dataset_3.xlsx-S1_Gene_sets_full_List-Unnamed_498
Caption: lines and their corresponding parental tissues against 159 published cancer gene-sets (Fig. 3d and **Supplementary Datasets 2**)
Genes (8): CCN1, CDKN3, COXFA4L2, ENTPD1, GTF2F1, LPGAT1, PCDHA11, TOMM70

Column: NIHMS74480-supplement-Supplementary_Dataset_2.xlsx-S1_Gene_signatures_List-Unnamed_499; NIHMS74480-supplement-Supplementary_Dataset_3.xlsx-S1_Gene_sets_full_List-Unnamed_499
Caption: lines and their corresponding parental tissues against 159 published cancer gene-sets (Fig. 3d and **Supplementary Datasets 2**)
Genes (8): ASPM, HLX, INTS10, MAGEA2, MRPS27, PJA2, RPS16, RRM2B

Column: NIHMS74480-supplement-Supplementary_Dataset_2.xlsx-S1_Gene_signatures_List-Unnamed_500; NIHMS74480-supplement-Supplementary_Dataset_3.xlsx-S1_Gene_sets_full_List-Unnamed_500
Caption: lines and their corresponding parental tissues against 159 published cancer gene-sets (Fig. 3d and **Supplementary Datasets 2**)
Genes (8): P3H4, PRKAR2A, RPL36, SLMAP, STAB1, TATDN1, TDRD7, TRIP13

Column: NIHMS74480-supplement-Supplementary_Dataset_2.xlsx-S1_Gene_signatures_List-Unnamed_501; NIHMS74480-supplement-Supplementary_Dataset_3.xlsx-S1_Gene_sets_full_List-Unnamed_501
Caption: lines and their corresponding parental tissues against 159 published cancer gene-sets (Fig. 3d and **Supplementary Datasets 2**)
Genes (8): COPE, EDEM1, IPO4, MAN2B2, NUSAP1, RBFOX2, SPARC, TMEM170A

Column: NIHMS74480-supplement-Supplementary_Dataset_2.xlsx-S1_Gene_signatures_List-Unnamed_502; NIHMS74480-supplement-Supplementary_Dataset_3.xlsx-S1_Gene_sets_full_List-Unnamed_502
Caption: lines and their corresponding parental tissues against 159 published cancer gene-sets (Fig. 3d and **Supplementary Datasets 2**)
Genes (8): ACAT1, CBX4, CCDC141, SH3GLB1, TMEM14B, TMEM259, TUBB4B, VARS1

Column: NIHMS74480-supplement-Supplementary_Dataset_2.xlsx-S1_Gene_signatures_List-Unnamed_503; NIHMS74480-supplement-Supplementary_Dataset_3.xlsx-S1_Gene_sets_full_List-Unnamed_503
Caption: lines and their corresponding parental tissues against 159 published cancer gene-sets (Fig. 3d and **Supplementary Datasets 2**)
Genes (8): CCDC7, CERS4, KPNB1, LRRC8A, MAFG, PLA2G4C, PLGRKT, TMEM248

Column: NIHMS74480-supplement-Supplementary_Dataset_2.xlsx-S1_Gene_signatures_List-Unnamed_504; NIHMS74480-supplement-Supplementary_Dataset_3.xlsx-S1_Gene_sets_full_List-Unnamed_504
Caption: lines and their corresponding parental tissues against 159 published cancer gene-sets (Fig. 3d and **Supplementary Datasets 2**)
Genes (7): CCNE1, CRYBG2, NCLN, NUSAP1, POGK, PYCR2, RCOR3

Column: NIHMS74480-supplement-Supplementary_Dataset_2.xlsx-S1_Gene_signatures_List-Unnamed_505; NIHMS74480-supplement-Supplementary_Dataset_3.xlsx-S1_Gene_sets_full_List-Unnamed_505
Caption: lines and their corresponding parental tissues against 159 published cancer gene-sets (Fig. 3d and **Supplementary Datasets 2**)
Genes (8): ABHD15, DAD1, FKBP10, JMJD4, MACF1, MICOS10, PCTP, VPS26B

Column: NIHMS74480-supplement-Supplementary_Dataset_2.xlsx-S1_Gene_signatures_List-Unnamed_506; NIHMS74480-supplement-Supplementary_Dataset_3.xlsx-S1_Gene_sets_full_List-Unnamed_506
Caption: lines and their corresponding parental tissues against 159 published cancer gene-sets (Fig. 3d and **Supplementary Datasets 2**)
Genes (8): ARMC7, BEND5, HP1BP3, IL1B, ILF2, MTFR1, SLC7A5, ZNF92

Column: NIHMS74480-supplement-Supplementary_Dataset_2.xlsx-S1_Gene_signatures_List-Unnamed_507; NIHMS74480-supplement-Supplementary_Dataset_3.xlsx-S1_Gene_sets_full_List-Unnamed_507
Caption: lines and their corresponding parental tissues against 159 published cancer gene-sets (Fig. 3d and **Supplementary Datasets 2**)
Genes (8): EVL, PBK, RPL26L1, SEC63, SOX18, SPANXB1, SUCO, ZMYM4

Column: NIHMS74480-supplement-Supplementary_Dataset_2.xlsx-S1_Gene_signatures_List-Unnamed_508; NIHMS74480-supplement-Supplementary_Dataset_3.xlsx-S1_Gene_sets_full_List-Unnamed_508
Caption: lines and their corresponding parental tissues against 159 published cancer gene-sets (Fig. 3d and **Supplementary Datasets 2**)
Genes (8): DDIAS, DDX27, EIF1, FDPS, HOGA1, MAP2K2, TMX4, ZNF329

Column: NIHMS74480-supplement-Supplementary_Dataset_2.xlsx-S1_Gene_signatures_List-Unnamed_509; NIHMS74480-supplement-Supplementary_Dataset_3.xlsx-S1_Gene_sets_full_List-Unnamed_509
Caption: lines and their corresponding parental tissues against 159 published cancer gene-sets (Fig. 3d and **Supplementary Datasets 2**)
Genes (8): ANGPTL2, BSG, FBP1, RNF26, SLC51A, SORCS2, SPANXC, TMPO

Column: NIHMS74480-supplement-Supplementary_Dataset_2.xlsx-S1_Gene_signatures_List-Unnamed_510; NIHMS74480-supplement-Supplementary_Dataset_3.xlsx-S1_Gene_sets_full_List-Unnamed_510
Caption: lines and their corresponding parental tissues against 159 published cancer gene-sets (Fig. 3d and **Supplementary Datasets 2**)
Genes (8): APEX1, ARL2, ARPP19, KIF5C, KRABD3, SIDT2, SLC4A1, ZDHHC23

Column: NIHMS74480-supplement-Supplementary_Dataset_2.xlsx-S1_Gene_signatures_List-Unnamed_511; NIHMS74480-supplement-Supplementary_Dataset_3.xlsx-S1_Gene_sets_full_List-Unnamed_511
Caption: lines and their corresponding parental tissues against 159 published cancer gene-sets (Fig. 3d and **Supplementary Datasets 2**)
Genes (8): ACSL3, DHRS7, HMG20B, ILF2, LGR5, NUP153, PSD3, TINAGL1

Column: NIHMS74480-supplement-Supplementary_Dataset_2.xlsx-S1_Gene_signatures_List-Unnamed_512; NIHMS74480-supplement-Supplementary_Dataset_3.xlsx-S1_Gene_sets_full_List-Unnamed_512
Caption: lines and their corresponding parental tissues against 159 published cancer gene-sets (Fig. 3d and **Supplementary Datasets 2**)
Genes (8): CAND1, CDKN3, FAM174A, PPP1R13B, PTPRF, RETSAT, RPL7, TTYH2

Column: NIHMS74480-supplement-Supplementary_Dataset_2.xlsx-S1_Gene_signatures_List-Unnamed_513; NIHMS74480-supplement-Supplementary_Dataset_3.xlsx-S1_Gene_sets_full_List-Unnamed_513
Caption: lines and their corresponding parental tissues against 159 published cancer gene-sets (Fig. 3d and **Supplementary Datasets 2**)
Genes (8): APLP2, APOE, GNG5, H2BC5, NAB1, PER1, TOR1AIP1, TUBG1

Column: NIHMS74480-supplement-Supplementary_Dataset_2.xlsx-S1_Gene_signatures_List-Unnamed_514; NIHMS74480-supplement-Supplementary_Dataset_3.xlsx-S1_Gene_sets_full_List-Unnamed_514
Caption: lines and their corresponding parental tissues against 159 published cancer gene-sets (Fig. 3d and **Supplementary Datasets 2**)
Genes (8): ARL6IP1, CNTRL, DDX1, HDGFL1, KAZALD1, PDE12, TAGLN2, VWF

Column: NIHMS74480-supplement-Supplementary_Dataset_2.xlsx-S1_Gene_signatures_List-Unnamed_515; NIHMS74480-supplement-Supplementary_Dataset_3.xlsx-S1_Gene_sets_full_List-Unnamed_515
Caption: lines and their corresponding parental tissues against 159 published cancer gene-sets (Fig. 3d and **Supplementary Datasets 2**)
Genes (8): ARG1, KCTD3, PPIG, SNRNP200, STAC, TYMS, ZAP70, ZFP36L1

Column: NIHMS74480-supplement-Supplementary_Dataset_2.xlsx-S1_Gene_signatures_List-Unnamed_516; NIHMS74480-supplement-Supplementary_Dataset_3.xlsx-S1_Gene_sets_full_List-Unnamed_516
Caption: lines and their corresponding parental tissues against 159 published cancer gene-sets (Fig. 3d and **Supplementary Datasets 2**)
Genes (8): AHCTF1, ANGPTL3, FADS2, FOS, LSM3, RBMY1F, TBC1D2B, ZNF207

Column: NIHMS74480-supplement-Supplementary_Dataset_2.xlsx-S1_Gene_signatures_List-Unnamed_517; NIHMS74480-supplement-Supplementary_Dataset_3.xlsx-S1_Gene_sets_full_List-Unnamed_517
Caption: lines and their corresponding parental tissues against 159 published cancer gene-sets (Fig. 3d and **Supplementary Datasets 2**)
Genes (7): CANX, CAVIN3, GNA12, RPL6, SLC38A12, TMED5, VNN1

Column: NIHMS74480-supplement-Supplementary_Dataset_2.xlsx-S1_Gene_signatures_List-Unnamed_518; NIHMS74480-supplement-Supplementary_Dataset_3.xlsx-S1_Gene_sets_full_List-Unnamed_518
Caption: lines and their corresponding parental tissues against 159 published cancer gene-sets (Fig. 3d and **Supplementary Datasets 2**)
Genes (7): FOXC1, GGCT, OPRPN, REG1A, S100A10, SMAD9, TCIM

Column: NIHMS74480-supplement-Supplementary_Dataset_2.xlsx-S1_Gene_signatures_List-Unnamed_519; NIHMS74480-supplement-Supplementary_Dataset_3.xlsx-S1_Gene_sets_full_List-Unnamed_519
Caption: lines and their corresponding parental tissues against 159 published cancer gene-sets (Fig. 3d and **Supplementary Datasets 2**)
Genes (7): ATXN2, BCCIP, CENPF, EFHC2, SNRNP40, XXYLT1, ZNF275

Column: NIHMS74480-supplement-Supplementary_Dataset_2.xlsx-S1_Gene_signatures_List-Unnamed_520; NIHMS74480-supplement-Supplementary_Dataset_3.xlsx-S1_Gene_sets_full_List-Unnamed_520
Caption: lines and their corresponding parental tissues against 159 published cancer gene-sets (Fig. 3d and **Supplementary Datasets 2**)
Genes (7): ACSL1, NID1, RPL15, SERPINF2, SP2, UBE2S, UBQLN2

Column: NIHMS74480-supplement-Supplementary_Dataset_2.xlsx-S1_Gene_signatures_List-Unnamed_521; NIHMS74480-supplement-Supplementary_Dataset_3.xlsx-S1_Gene_sets_full_List-Unnamed_521
Caption: lines and their corresponding parental tissues against 159 published cancer gene-sets (Fig. 3d and **Supplementary Datasets 2**)
Genes (7): FZD4, ICAM3, KLF9, POLR1C, RTCA, TBC1D3B, TJP1

Column: NIHMS74480-supplement-Supplementary_Dataset_2.xlsx-S1_Gene_signatures_List-Unnamed_522; NIHMS74480-supplement-Supplementary_Dataset_3.xlsx-S1_Gene_sets_full_List-Unnamed_522
Caption: lines and their corresponding parental tissues against 159 published cancer gene-sets (Fig. 3d and **Supplementary Datasets 2**)
Genes (7): FITM2, HORMAD2, KDELR2, RBM4, SERTAD1, SLC2A10, TOR3A

Column: NIHMS74480-supplement-Supplementary_Dataset_2.xlsx-S1_Gene_signatures_List-Unnamed_523; NIHMS74480-supplement-Supplementary_Dataset_3.xlsx-S1_Gene_sets_full_List-Unnamed_523
Caption: lines and their corresponding parental tissues against 159 published cancer gene-sets (Fig. 3d and **Supplementary Datasets 2**)
Genes (7): ALPL, GRID1, LRIG1, MAL2, SLC9B2, SPAG5, TMTC4

Column: NIHMS74480-supplement-Supplementary_Dataset_2.xlsx-S1_Gene_signatures_List-Unnamed_524; NIHMS74480-supplement-Supplementary_Dataset_3.xlsx-S1_Gene_sets_full_List-Unnamed_524
Caption: lines and their corresponding parental tissues against 159 published cancer gene-sets (Fig. 3d and **Supplementary Datasets 2**)
Genes (7): CES1, NAP1L3, OCLN, RFC4, TRIB3, TSPAN14, VIM

Column: NIHMS74480-supplement-Supplementary_Dataset_2.xlsx-S1_Gene_signatures_List-Unnamed_525; NIHMS74480-supplement-Supplementary_Dataset_3.xlsx-S1_Gene_sets_full_List-Unnamed_525
Caption: lines and their corresponding parental tissues against 159 published cancer gene-sets (Fig. 3d and **Supplementary Datasets 2**)
Genes (7): ARL4A, CDA, EIF4A1, ITGB5, LYAR, OR1C1, TIMM8A

Column: NIHMS74480-supplement-Supplementary_Dataset_2.xlsx-S1_Gene_signatures_List-Unnamed_526; NIHMS74480-supplement-Supplementary_Dataset_3.xlsx-S1_Gene_sets_full_List-Unnamed_526
Caption: lines and their corresponding parental tissues against 159 published cancer gene-sets (Fig. 3d and **Supplementary Datasets 2**)
Genes (6): AP1S1, C6orf62, ERLEC1, IGSF10, RCL1, RPP40

Column: NIHMS74480-supplement-Supplementary_Dataset_2.xlsx-S1_Gene_signatures_List-Unnamed_527; NIHMS74480-supplement-Supplementary_Dataset_3.xlsx-S1_Gene_sets_full_List-Unnamed_527
Caption: lines and their corresponding parental tissues against 159 published cancer gene-sets (Fig. 3d and **Supplementary Datasets 2**)
Genes (6): CCDC167, CLNS1A, EPHX2, HEATR1, RFESD, TRIM28

Column: NIHMS74480-supplement-Supplementary_Dataset_2.xlsx-S1_Gene_signatures_List-Unnamed_528; NIHMS74480-supplement-Supplementary_Dataset_3.xlsx-S1_Gene_sets_full_List-Unnamed_528
Caption: lines and their corresponding parental tissues against 159 published cancer gene-sets (Fig. 3d and **Supplementary Datasets 2**)
Genes (7): AFP, DERA, FADD, KIF22, S100A1, SLC25A4, THSD4

Column: NIHMS74480-supplement-Supplementary_Dataset_2.xlsx-S1_Gene_signatures_List-Unnamed_529; NIHMS74480-supplement-Supplementary_Dataset_3.xlsx-S1_Gene_sets_full_List-Unnamed_529
Caption: lines and their corresponding parental tissues against 159 published cancer gene-sets (Fig. 3d and **Supplementary Datasets 2**)
Genes (6): ALDH9A1, DARS2, ETS2, H2AC6, MED7, PIK3C2G

Column: NIHMS74480-supplement-Supplementary_Dataset_2.xlsx-S1_Gene_signatures_List-Unnamed_530; NIHMS74480-supplement-Supplementary_Dataset_3.xlsx-S1_Gene_sets_full_List-Unnamed_530
Caption: lines and their corresponding parental tissues against 159 published cancer gene-sets (Fig. 3d and **Supplementary Datasets 2**)
Genes (7): ANXA2, BIVM, CNN2, FOSB, NCAPG2, OBP2A, SNRPC

Column: NIHMS74480-supplement-Supplementary_Dataset_2.xlsx-S1_Gene_signatures_List-Unnamed_531; NIHMS74480-supplement-Supplementary_Dataset_3.xlsx-S1_Gene_sets_full_List-Unnamed_531
Caption: lines and their corresponding parental tissues against 159 published cancer gene-sets (Fig. 3d and **Supplementary Datasets 2**)
Genes (7): BLTP2, GJA1, MCM3, MLPH, MRPL12, OAF, TMT1A

Column: NIHMS74480-supplement-Supplementary_Dataset_2.xlsx-S1_Gene_signatures_List-Unnamed_532; NIHMS74480-supplement-Supplementary_Dataset_3.xlsx-S1_Gene_sets_full_List-Unnamed_532
Caption: lines and their corresponding parental tissues against 159 published cancer gene-sets (Fig. 3d and **Supplementary Datasets 2**)
Genes (7): GPD1, LYSMD2, PCLO, PRMT1, RGPD8, SMC4, SRXN1

Column: NIHMS74480-supplement-Supplementary_Dataset_2.xlsx-S1_Gene_signatures_List-Unnamed_533; NIHMS74480-supplement-Supplementary_Dataset_3.xlsx-S1_Gene_sets_full_List-Unnamed_533
Caption: lines and their corresponding parental tissues against 159 published cancer gene-sets (Fig. 3d and **Supplementary Datasets 2**)
Genes (6): ALG14, DVL2, NMT1, OXA1L, PCTP, SLC39A8

Column: NIHMS74480-supplement-Supplementary_Dataset_2.xlsx-S1_Gene_signatures_List-Unnamed_534; NIHMS74480-supplement-Supplementary_Dataset_3.xlsx-S1_Gene_sets_full_List-Unnamed_534
Caption: lines and their corresponding parental tissues against 159 published cancer gene-sets (Fig. 3d and **Supplementary Datasets 2**)
Genes (6): C1orf198, JUN, KDM8, LAMA4, NDC1, SMAP2

Column: NIHMS74480-supplement-Supplementary_Dataset_2.xlsx-S1_Gene_signatures_List-Unnamed_535; NIHMS74480-supplement-Supplementary_Dataset_3.xlsx-S1_Gene_sets_full_List-Unnamed_535
Caption: lines and their corresponding parental tissues against 159 published cancer gene-sets (Fig. 3d and **Supplementary Datasets 2**)
Genes (7): CACNA1B, EPHA5, EPS8L3, F5, FAHD2B, PLCXD1, SRP54

Column: NIHMS74480-supplement-Supplementary_Dataset_2.xlsx-S1_Gene_signatures_List-Unnamed_536; NIHMS74480-supplement-Supplementary_Dataset_3.xlsx-S1_Gene_sets_full_List-Unnamed_536
Caption: lines and their corresponding parental tissues against 159 published cancer gene-sets (Fig. 3d and **Supplementary Datasets 2**)
Genes (7): CENPI, DAB2, IRAK1, NOP14, RCN2, SMG7, SVEP1

Column: NIHMS74480-supplement-Supplementary_Dataset_2.xlsx-S1_Gene_signatures_List-Unnamed_537; NIHMS74480-supplement-Supplementary_Dataset_3.xlsx-S1_Gene_sets_full_List-Unnamed_537
Caption: lines and their corresponding parental tissues against 159 published cancer gene-sets (Fig. 3d and **Supplementary Datasets 2**)
Genes (6): CIAO1, FLT3, NABP2, TSPAN8, UBXN6, UIMC1

Column: NIHMS74480-supplement-Supplementary_Dataset_2.xlsx-S1_Gene_signatures_List-Unnamed_538; NIHMS74480-supplement-Supplementary_Dataset_3.xlsx-S1_Gene_sets_full_List-Unnamed_538
Caption: lines and their corresponding parental tissues against 159 published cancer gene-sets (Fig. 3d and **Supplementary Datasets 2**)
Genes (7): C9, CYSTM1, DAB2IP, HJURP, OPTC, TUBA3D, ZSCAN18

Column: NIHMS74480-supplement-Supplementary_Dataset_2.xlsx-S1_Gene_signatures_List-Unnamed_539; NIHMS74480-supplement-Supplementary_Dataset_3.xlsx-S1_Gene_sets_full_List-Unnamed_539
Caption: lines and their corresponding parental tissues against 159 published cancer gene-sets (Fig. 3d and **Supplementary Datasets 2**)
Genes (7): AP1S2, GPN1, OLFM4, PACC1, PLEK2, RASL10A, ZSCAN16

Column: NIHMS74480-supplement-Supplementary_Dataset_2.xlsx-S1_Gene_signatures_List-Unnamed_540; NIHMS74480-supplement-Supplementary_Dataset_3.xlsx-S1_Gene_sets_full_List-Unnamed_540
Caption: lines and their corresponding parental tissues against 159 published cancer gene-sets (Fig. 3d and **Supplementary Datasets 2**)
Genes (7): CDC5L, GBP4, HOXB3, INMT, KIF2C, PIGC, SYTL4

Column: NIHMS74480-supplement-Supplementary_Dataset_2.xlsx-S1_Gene_signatures_List-Unnamed_541; NIHMS74480-supplement-Supplementary_Dataset_3.xlsx-S1_Gene_sets_full_List-Unnamed_541
Caption: lines and their corresponding parental tissues against 159 published cancer gene-sets (Fig. 3d and **Supplementary Datasets 2**)
Genes (7): ARID3A, CCDC33, CSNK2B, MCM3, MYO5C, NAP1L4, UBB

Column: NIHMS74480-supplement-Supplementary_Dataset_2.xlsx-S1_Gene_signatures_List-Unnamed_542; NIHMS74480-supplement-Supplementary_Dataset_3.xlsx-S1_Gene_sets_full_List-Unnamed_542
Caption: lines and their corresponding parental tissues against 159 published cancer gene-sets (Fig. 3d and **Supplementary Datasets 2**)
Genes (6): ABCA1, OAT, PPIAL4A, TMEM9, TP53BP2, VRK1

Column: NIHMS74480-supplement-Supplementary_Dataset_2.xlsx-S1_Gene_signatures_List-Unnamed_544; NIHMS74480-supplement-Supplementary_Dataset_3.xlsx-S1_Gene_sets_full_List-Unnamed_544
Caption: lines and their corresponding parental tissues against 159 published cancer gene-sets (Fig. 3d and **Supplementary Datasets 2**)
Genes (6): DCAF12, NLRX1, PDGFRL, PIK3R2, SCG5, TCFL5

Column: NIHMS74480-supplement-Supplementary_Dataset_2.xlsx-S1_Gene_signatures_List-Unnamed_545; NIHMS74480-supplement-Supplementary_Dataset_3.xlsx-S1_Gene_sets_full_List-Unnamed_545
Caption: lines and their corresponding parental tissues against 159 published cancer gene-sets (Fig. 3d and **Supplementary Datasets 2**)
Genes (6): CD1D, CENPU, LMBR1, MFNG, NCLN, SELENOT

Column: NIHMS74480-supplement-Supplementary_Dataset_2.xlsx-S1_Gene_signatures_List-Unnamed_546; NIHMS74480-supplement-Supplementary_Dataset_3.xlsx-S1_Gene_sets_full_List-Unnamed_546
Caption: lines and their corresponding parental tissues against 159 published cancer gene-sets (Fig. 3d and **Supplementary Datasets 2**)
Genes (6): BIRC5, MYO5C, PPP1CC, PTPRE, ZNF467, ZNF503

Column: NIHMS74480-supplement-Supplementary_Dataset_2.xlsx-S1_Gene_signatures_List-Unnamed_547; NIHMS74480-supplement-Supplementary_Dataset_3.xlsx-S1_Gene_sets_full_List-Unnamed_547
Caption: lines and their corresponding parental tissues against 159 published cancer gene-sets (Fig. 3d and **Supplementary Datasets 2**)
Genes (6): CDCA7, CETN2, GCAT, LSM14B, NDUFB3, PLIN3

Column: NIHMS74480-supplement-Supplementary_Dataset_2.xlsx-S1_Gene_signatures_List-Unnamed_548; NIHMS74480-supplement-Supplementary_Dataset_3.xlsx-S1_Gene_sets_full_List-Unnamed_548
Caption: lines and their corresponding parental tissues against 159 published cancer gene-sets (Fig. 3d and **Supplementary Datasets 2**)
Genes (5): CDK5, KDM3B, SH3PXD2B, SIRT3, UTP6

Column: NIHMS74480-supplement-Supplementary_Dataset_2.xlsx-S1_Gene_signatures_List-Unnamed_549; NIHMS74480-supplement-Supplementary_Dataset_3.xlsx-S1_Gene_sets_full_List-Unnamed_549
Caption: lines and their corresponding parental tissues against 159 published cancer gene-sets (Fig. 3d and **Supplementary Datasets 2**)
Genes (6): ACOX1, CDCA8, DUSP26, GPKOW, RASGEF1C, RRP15

Column: NIHMS74480-supplement-Supplementary_Dataset_2.xlsx-S1_Gene_signatures_List-Unnamed_550; NIHMS74480-supplement-Supplementary_Dataset_3.xlsx-S1_Gene_sets_full_List-Unnamed_550
Caption: lines and their corresponding parental tissues against 159 published cancer gene-sets (Fig. 3d and **Supplementary Datasets 2**)
Genes (6): ABHD16A, RAB44, RAB4A, TMCC1, WDR11, ZKSCAN1
